Paper: PMC6458652
Gene lists read by software from the paper's tables and supplementary files (Rummagene). Names were converted to human gene symbols, whatever the organism studied; row order is not kept.

Column: 12935_2019_817_MOESM4_ESM.docx-0-mRNA; 12935_2019_817_MOESM3_ESM.docx-0-DEmRNA; 12935_2019_817_MOESM7_ESM.docx-0-Gene
Caption: package (Version: 0.9.1) to visualize the network. Additional file 2: Table S2 shows that **4**  Additional file 4: Table S4. Interactions of the ceRNA network in HCC
Genes (6): SHCBP1 PROK2 CHL1 SLC1A1 CCNB1 THBS1

Column: 12935_2019_817_MOESM9_ESM.docx-0-Gene
Caption: their respective optimal cutoffs (P < 0.05) (Additional file 8: Table S8, Additional file **9**)  Additional file 9: Table S9. Five DEmRNAs were associated with the overall survival of patients with HCC in the meta-GEO HCC cohort
Genes (5): THBS1 CHL1 PROK2 CCNB1 SHCBP1
